Paper: PMC5088387
Gene lists read by software from the paper's tables and supplementary files (Rummagene). Names were converted to human gene symbols, whatever the organism studied; row order is not kept.

Column: ajas-29-11-1653.nxml--Gene_name
Caption: up- and down-regulated proteins in HQLD and LQLD of Duroc pigs were summarized in **Table 3**  List of differentially expressed genes on high- and low quality of longissimus dorsi muscles in duroc pigsCA3LOC100518898PRDX6PDLIM3TPM3HSPA1AHSPA6LDB3MYBPC2FLNCGAPDHLDHAPVALB1ATP5BESDATP2A1TSPAN9LOC100523423P4HA1GOT2MACROD1ALDH2UOXNOP2
Genes (20): ALDH2 ATP2A1 ATP5F1B CA3 ESD FLNC GAPDH GOT2 HSPA1A HSPA6 LDB3 LDHA MACROD1 MYBPC2 NOP2 P4HA1 PDLIM3 PRDX6 TPM3 TSPAN9
